Paper: PMC7217933
Gene lists read by software from the paper's tables and supplementary files (Rummagene). Names were converted to human gene symbols, whatever the organism studied; row order is not kept.

Column: 41398_2020_825_MOESM2_ESM.xlsx-MDD-CON-Gene_names
Caption: after correction for multiple testing (Student’s t test, permutation-based FDR < 0.05; Supplementary Table **7**)  Supplementary-Table-7
Genes (154): ACHE, ADAM11, ADAMTS3, ADGRL3, AGT, AJAP1, ALCAM, ALDOA, APLP2, APOE, APP, ART3, ATP6AP1, BPNT2, BTD, CACHD1, CACNA2D1, CADM1, CALM1, CARTPT, CBLN4, CD59, CDH13, CDH5, CHGA, CHGB, CHRD, CKB, CLN5, CLSTN1, CLU, CNTFR, CNTNAP2, COL6A1, COTL1, CPE, CPQ, CST3, DAG1, DDAH1, DKK3, DNM1, DPP7, ECM1, ELN, ENO2, EPHA4, EPHB2, EXTL2, FAM3C, FGFR2, FGFR3, FSTL4, GAP43, GDA, GFRA2, GINM1, GM2A, GMFB, GOLM1, GOLM2, GOT1, GRB2, GRIA4, HAPLN4, HEXA, HYOU1, ICAM5, IDS, IMPA1, ISLR2, KIAA1549L, LAMP2, LGALS1, LINGO1, LRRC4B, LY6H, MAG, MAN2A2, MERTK, MGAT5, MMP17, MSLN, MSTN, NCAM2, NEO1, NFASC, NPTX1, NPTX2, NPTXR, NPY, NRCAM, NRXN1, NRXN2, NRXN3, NTNG1, NTRK2, NXPH1, OMG, OPCML, PAM, PCDH1, PCDH7, PCDH9, PCDHAC2, PCDHGC5, PCSK1N, PDGFRB, PIK3IP1, PLD3, PLTP, PLXNB3, PMCH, PNOC, PRCP, PRDX1, PRDX2, PRDX6, PSAP, PSD, PTPRG, PTPRN, PTPRN2, RELN, RNH1, RTN4R, RTN4RL2, SCG2, SCG3, SCG5, SDF4, SELENBP1, SEMA6B, SEMA7A, SERPINI1, SKP1, SLC39A10, SLITRK1, SLITRK4, SPOCK1, SST, STX12, SUSD5, TAFA2, TALDO1, TMEM132B, TMEM59L, TRIM23, TXN, VGF, VSTM2B, WFDC2, WLS, YWHAB

Column: 41398_2020_825_MOESM2_ESM.xlsx-BI-CON-Gene_names
Caption: after correction for multiple testing (Student’s t test, permutation-based FDR < 0.05; Supplementary Table **7**)  Supplementary-Table-7
Genes (186): A1BG, ACHE, ADAMTS8, AGRN, AHSG, AJAP1, ALB, ALDOA, AMBP, APCS, APLP1, APLP2, APOA2, APOA4, APOB, APOC1, APOH, APOL1, APP, ATP6AP1, AZGP1, BCAN, C1RL, C4BPA, C5, C6, C8A, C8B, C8G, C9, CACNA2D1, CACNA2D3, CADM2, CAMK2A, CARTPT, CBLN4, CDH13, CEL, CFB, CFH, CFHR2, CFI, CGREF1, CHGA, CHL1, CKB, CLSTN1, CLU, CNTN1, CNTNAP4, CP, CPB2, CPE, CPN1, CPQ, CSF1R, CSPG5, CST3, CUTA, DCC, DKK3, DPT, EFEMP2, EFNA3, EFNB3, EPHA4, F10, F11, F13B, F2, FAM3C, FBLN2, FETUB, FGA, FGFR2, FGFR3, FSTL3, FSTL4, GALNT18, GC, GFRA2, GOLIM4, HABP2, HMCN1, HP, HPR, HPX, HSPE1, ICAM5, IGFALS, ITIH1, ITIH2, ITIH3, ITIH4, JCHAIN, KLKB1, KNG1, LINGO1, LRG1, LRRC4B, LSAMP, LSR, LY6H, LYNX1, LYZ, MAG, MAN2A2, MASP1, MEGF8, MLEC, NCAM1, NCAM2, NECTIN1, NELL2, NEO1, NFASC, NICOL1, NPDC1, NPTX1, NPTX2, NPTXR, NPY, NRCAM, NRN1, NRXN1, NRXN2, NRXN3, NTRK2, NUTF2, NXPH1, OLFML3, OMG, ORM1, ORM2, PAM, PCDH7, PCDH9, PCSK1N, PGLYRP2, PGM1, PKM, PLG, PLXNB3, PNOC, PON1, PRDX1, PRNP, PROZ, PRRT3, PTPRN2, RCN1, RPS6KA6, RTN4R, RTN4RL2, SAA4, SCG2, SCG5, SEMA6B, SEMA7A, SERPINA1, SERPINA3, SERPINA4, SERPINA5, SERPINC1, SERPIND1, SERPINI1, SEZ6L, SLITRK1, SLITRK4, SLPI, SPARCL1, SPOCK1, SRPX, SST, TAC3, TAFA2, TALDO1, THY1, TPI1, TRIM33, VGF, VSTM2A, VSTM2B, VTN, WLS, XYLT1

Column: 41398_2020_825_MOESM2_ESM.xlsx-SCZ-CON-Gene_names
Caption: after correction for multiple testing (Student’s t test, permutation-based FDR < 0.05; Supplementary Table **7**)  Supplementary-Table-7
Genes (131): A1BG, ADGRL1, ADGRL3, AFM, AHSG, ALB, AMBP, ANXA5, APCS, APOA1, APOA2, APOA4, APOC1, APOD, APOH, APOL1, APP, AZGP1, C2, C3, C4BPA, C5, C6, C8A, C8B, C8G, C9, CFB, CFH, CFHR2, CFI, CHRDL1, CKB, CLSTN1, CNDP1, COL6A1, CP, CPB2, CPN1, EFEMP2, EGFR, EPHB2, F10, F11, F13B, F2, F9, FABP3, FBN1, FETUB, FGA, FGB, GALNT6, GC, GOLIM4, GPC1, GPLD1, HABP2, HMCN1, HPR, HPX, HSPA8, IDS, IGFALS, IGFBP3, IGSF21, IGSF8, ITIH1, ITIH2, ITIH4, KLKB1, KNG1, LINGO1, LRG1, LSAMP, LTBP4, LYNX1, MASP2, MMP14, MOG, MSN, NCAM1, NCAM2, NFASC, NPDC1, NPTX2, NUCB2, NUTF2, OLFML3, OMG, ORM1, ORM2, PCSK1, PCSK1N, PI16, PLG, PRDX1, PRG4, PROZ, PSAP, RBP4, RCN1, RNASE1, RNASE4, SCG2, SCG5, SELL, SERPINA1, SERPINA3, SERPINA4, SERPINA5, SERPINA6, SERPINA7, SERPINC1, SERPIND1, SERPINF2, SERPING1, SERPINI1, SFRP4, SLPI, SNCG, SPOCK1, SPP1, SST, SUSD5, TAGLN, TMSB4X, TRIM33, VEGFC, VGF, VTN

Column: 41398_2020_825_MOESM2_ESM.xlsx-BI-MDD-Gene_names
Caption: after correction for multiple testing (Student’s t test, permutation-based FDR < 0.05; Supplementary Table **7**)  Supplementary-Table-7
Genes (88): AGT, AHNAK, AMBP, ANPEP, APCS, APOA1, APOA2, APOB, APOH, APOL1, C1QB, C1orf56, C2, C3, C4BPA, C5, C6, C8B, C9, CALM1, CDH5, CEL, CFB, CFHR2, CFI, CHRD, COMP, CPN1, CPN2, CPVL, CTSC, ECRG4, ELN, F10, F11, F13B, F9, FBLN2, FETUB, GALNT6, GC, GPLD1, HABP2, HMCN1, HPR, HRG, IGFALS, IGFBP3, IGSF1, ITIH1, ITIH2, ITIH4, JCHAIN, KNG1, LBP, MARCKS, MATN2, MFGE8, MINPP1, OAF, PENK, PFN1, PGLYRP2, PLA2G15, PLG, PLTP, PMCH, PON1, PPIC, PRCP, PROS1, PROZ, RBP4, RNH1, SEMA4C, SERPINA1, SERPINA4, SERPINA5, SERPINA7, SERPINC1, SERPIND1, SERPINF2, SFRP4, SPINT1, TGFB2, TGFBI, TGFBR3, VTN

Column: 41398_2020_825_MOESM2_ESM.xlsx-SCZ-BI-Gene_names
Caption: after correction for multiple testing (Student’s t test, permutation-based FDR < 0.05; Supplementary Table **7**)  Supplementary-Table-7
Genes (8): CA10, CAMK2A, ELN, GALNT6, MRC2, PPIB, SARAF, SFRP4

Column: 41398_2020_825_MOESM2_ESM.xlsx-SCZ-MDD-Gene_names
Caption: after correction for multiple testing (Student’s t test, permutation-based FDR < 0.05; Supplementary Table **7**)  Supplementary-Table-7
Genes (124): A1BG, ADAM11, ADAM9, AEBP1, AFM, AHSG, ALB, AMBP, APCS, APOA1, APOA2, APOA4, APOC1, APOD, APOH, APOL1, ATRN, AZGP1, BCHE, BTD, C1QB, C2, C3, C4BPA, C5, C6, C8B, C9, CALM1, CDC5L, CDH5, CFB, CFH, CFI, CFP, CHRDL1, CLN5, CP, CPB2, CPN1, CPN2, CPVL, DNM1, DPP7, EGFR, EIF4G3, F10, F11, F13B, F2, F9, FABP5, FETUB, FMOD, FSTL1, FUCA1, GC, GINM1, GMFB, GPLD1, HABP2, HPR, HPX, IGFALS, IGFBP3, IGFBP7, ITIH1, ITIH2, ITIH4, KIF20B, KLKB1, KNG1, LAMB2, LBP, LGALS3BP, LOXL1, LTBP4, LUM, MAN1C1, MASP2, MET, MGAT5, MMP14, MRC2, MSTN, MYOC, NUCB2, NXPH1, OGN, ORM1, ORM2, OSMR, PDGFRB, PGLYRP2, PLG, PLTP, PON1, PPIB, PRCP, PROC, PROS1, PROZ, PTPRT, RBP4, SARAF, SELL, SERPINA1, SERPINA3, SERPINA4, SERPINA5, SERPINA6, SERPINA7, SERPINC1, SERPIND1, SERPINF2, SERPING1, SFRP4, SOD3, STK38L, TGFB2, TGFBI, TTR, VTN, XXYLT1

Column: 41398_2020_825_MOESM2_ESM.xlsx-supplementary_7-Cross_section-Unnamed_2
Caption: after correction for multiple testing (Student’s t test, permutation-based FDR < 0.05; Supplementary Table **7**)  Supplementary-Table-7
Genes (860): A1BG, A2M, ABI3BP, ACHE, ADA2, ADAM10, ADAM11, ADAM15, ADAM22, ADAM23, ADAM9, ADAMTS1, ADAMTS3, ADAMTS8, ADGRB1, ADGRL1, ADGRL2, ADGRL3, AEBP1, AFM, AGA, AGRN, AGT, AHSG, AJAP1, ALB, ALCAM, ALDOA, ALDOC, AMBP, ANXA5, AP2B1, APCS, APLP1, APLP2, APOA1, APOA2, APOA4, APOB, APOC1, APOC2, APOC3, APOD, APOE, APOH, APOL1, APP, ARHGDIA, ARMH4, ARSA, ART3, ASAH1, ASPH, ATF6B, ATP1B1, ATP6AP1, ATP6AP2, ATRN, AXL, AZGP1, B2M, B3GALNT1, B3GAT3, B3GNT2, B4GALT1, BASP1, BCAM, BCAN, BCHE, BGN, BMP1, BPNT2, BSG, BTD, C16orf89, C1GALT1, C1QB, C1QC, C1QTNF5, C1R, C1RL, C1S, C1orf56, C2, C3, C4A, C4B, C4BPA, C5, C6, C7, C8A, C8B, C8G, C9, CA10, CA11, CA4, CACHD1, CACNA2D1, CACNA2D2, CACNA2D3, CADM1, CADM2, CADM3, CADM4, CALB1, CALM1, CALR, CAMK2A, CAMK2B, CAMK2D, CANT1, CANX, CARTPT, CBLN1, CBLN3, CBLN4, CBR1, CCL14, CCN2, CD109, CD14, CD163, CD248, CD44, CD55, CD59, CD5L, CD81, CD99L2, CDH1, CDH10, CDH11, CDH13, CDH15, CDH2, CDH20, CDH22, CDH3, CDH4, CDH5, CDH6, CDH7, CDH8, CDH9, CDHR1, CEL, CELSR2, CEMIP, CFB, CFD, CFH, CFHR1, CFHR2, CFHR4, CFI, CFL1, CGREF1, CHAD, CHGA, CHGB, CHI3L1, CHI3L2, CHID1, CHL1, CHRD, CHRDL1, CKB, CLEC3B, CLN5, CLSTN1, CLSTN2, CLSTN3, CLU, CNDP1, CNGB3, CNTFR, CNTN1, CNTN2, CNTN3, CNTN4, CNTN6, CNTNAP2, CNTNAP4, COL12A1, COL14A1, COL15A1, COL18A1, COL1A1, COL1A2, COL3A1, COL4A2, COL5A2, COL6A1, COL6A2, COL6A3, COLEC12, COMP, COTL1, COX16, CP, CPB1, CPB2, CPE, CPN1, CPN2, CPQ, CPVL, CPXM2, CRELD1, CRISPLD1, CRTAC1, CSF1, CSF1R, CSF2RA, CSPG4, CSPG5, CSRP1, CST3, CST6, CTBS, CTSA, CTSB, CTSC, CTSD, CTSF, CTSH, CTSL, CTSO, CTSS, CTSZ, CUTA, CXCL16, CYTL1, DAG1, DBI, DCC, DCD, DCN, DDAH1, DDR1, DIPK2B, DISP3, DKK3, DLK2, DNAJC3, DNER, DNM1, DPP7, DPT, DSC2, DSC3, DSG2, DYNLL2, ECM1, ECM2, ECRG4, EDA2R, EFCAB14, EFEMP1, EFEMP2, EFNA3, EFNB2, EFNB3, EGFR, ELN, ENDOD1, ENO1, ENO2, ENPP2, ENPP6, EPHA10, EPHA4, EPHA5, EPHA6, EPHA7, EPHB2, EPHB6, ERAP1, ERP44, ESD, EXTL2, F10, F11, F12, F13B, F2, F5, F9, FABP3, FABP5, FAIM2, FAM20C, FAM3C, FAT2, FBLN1, FBLN2, FBLN5, FBLN7, FBN1, FCGBP, FCGR3A, FETUB, FGA, FGB, FGFR1, FGFR2, FGFR3, FGG, FGL2, FLNA, FMOD, FN1, FOLR1, FOLR2, FRZB, FSCN1, FSTL1, FSTL3, FSTL4, FSTL5, FUCA1, FUCA2, GAA, GALNT1, GALNT10, GALNT13, GALNT18, GALNT2, GALNT6, GALNT7, GANAB, GAP43, GAPDH, GAS6, GC, GDA, GDF10, GDI1, GDI2, GFRA2, GGH, GINM1, GLG1, GM2A, GMFB, GNPTG, GNS, GOLGA3, GOLIM4, GOLM1, GOLM2, GOT1, GPC1, GPI, GPLD1, GPR37, GPR37L1, GPX3, GRB2, GRIA4, GRN, GSS, GSTO1, GSTP1, HABP2, HAPLN4, HAVCR2, HBA1, HBB, HCN1, HEG1, HERC3, HEXA, HEXB, HGFAC, HK1, HLA-A, HLA-C, HMCN1, HP, HPR, HPX, HRG, HS6ST3, HSP90AA1, HSP90B1, HSPA13, HSPA5, HSPA8, HSPE1, HSPG2, HTRA1, HYOU1, ICAM1, ICAM2, ICAM5, ICOSLG, IDS, IGF2, IGF2R, IGFALS, IGFBP2, IGFBP3, IGFBP4, IGFBP5, IGFBP6, IGFBP7, IGFBPL1, IGLL1, IGLON5, IGSF21, IGSF8, IL1RAP, IL1RAPL1, IL6ST, IMPA1, ISLR, ISLR2, ITGBL1, ITIH1, ITIH2, ITIH3, ITIH4, ITIH5, ITM2B, JAG1, JAM2, JAM3, JCHAIN, KIAA0319, KIAA0319L, KIAA1549L, KIF20B, KIT, KLK11, KLK6, KLKB1, KNG1, L1CAM, LAIR1, LAMA2, LAMA5, LAMB1, LAMB2, LAMC1, LAMP1, LAMP2, LAMP5, LBP, LCAT, LCP1, LDHA, LDHB, LDLRAD3, LFNG, LGALS1, LGALS3BP, LINGO1, LMAN1, LMAN2, LOXL1, LRG1, LRP1, LRP11, LRP1B, LRP8, LRRC4B, LRRN1, LSAMP, LSR, LTA4H, LTBP1, LTBP2, LTBP3, LTBP4, LUM, LY6H, LYNX1, LYVE1, LYZ, MAG, MAN1A1, MAN1B1, MAN1C1, MAN2A1, MAN2A2, MAN2B2, MANBA, MANSC1, MARCKS, MASP1, MASP2, MCAM, MDGA1, MDGA2, MDH1, MDH2, MEGF10, MEGF8, MEGF9, MELTF, MERTK, MET, MFAP2, MFGE8, MGAT1, MGAT2, MGAT5, MIA, MIA3, MINPP1, MLEC, MMP14, MMP17, MMP2, MMRN2, MOG, MPZ, MRC1, MRC2, MSLN, MSN, MSTN, MXRA7, MYOC, NAGA, NAGLU, NAXE, NBL1, NCAM1, NCAM2, NCAN, NDRG2, NDRG4, NECTIN1, NEGR1, NELL2, NENF, NEO1, NEU1, NFASC, NICOL1, NID1, NID2, NLGN1, NOTCH1, NOTCH2, NOTCH3, NPC2, NPDC1, NPEPPS, NPPC, NPTX1, NPTX2, NPTXR, NPY, NRCAM, NRN1, NRP1, NRP2, NRXN1, NRXN2, NRXN3, NSD3, NSF, NSG1, NTM, NTNG1, NTRK2, NUCB1, NUCB2, NUP93, NUTF2, NXPH1, OAF, OGN, OLFM1, OLFM2, OLFML2B, OLFML3, OLR1, OMD, OMG, OPCML, ORM1, ORM2, OSMR, P4HB, PAM, PAPLN, PARK7, PBXIP1, PCDH1, PCDH10, PCDH17, PCDH7, PCDH8, PCDH9, PCDHAC2, PCDHGC3, PCDHGC5, PCMT1, PCOLCE, PCP4, PCSK1, PCSK1N, PCSK2, PCSK9, PDE3A, PDGFA, PDGFRB, PDIA3, PDIA4, PDYN, PEBP1, PEBP4, PENK, PFN1, PGAM1, PGK1, PGLYRP2, PGM1, PGRMC1, PI16, PIGR, PIK3IP1, PITHD1, PKM, PLA2G15, PLD3, PLD4, PLG, PLOD1, PLOD3, PLTP, PLXDC1, PLXDC2, PLXNB2, PLXNB3, PMCH, PNOC, PODXL2, POMGNT1, PON1, PPIA, PPIB, PPIC, PRCP, PRDX1, PRDX2, PRELP, PRG4, PRKCSH, PRNP, PROC, PROCR, PROS1, PROZ, PRRG1, PRRT1, PRRT2, PRRT3, PRSS23, PSAP, PSD, PTGDS, PTN, PTPRD, PTPRF, PTPRG, PTPRJ, PTPRK, PTPRM, PTPRN, PTPRN2, PTPRS, PTPRT, PTPRZ1, PTTG1IP, PVALB, PVR, QDPR, QPCT, QSOX1, QSOX2, RAD23B, RARRES2, RBP4, RCN1, RCN2, RECK, RELN, RGMA, RGMB, RNASE1, RNASE4, RNASE6, RNASET2, RNH1, ROBO1, ROBO2, ROBO4, RPS6KA6, RTBDN, RTN4R, RTN4RL2, S1PR1, SAA4, SCG2, SCG3, SCG5, SCRG1, SCUBE1, SDC1, SDC2, SDF4, SELENBP1, SELENOM, SELENOP, SELL, SEMA3A, SEMA3G, SEMA4B, SEMA6A, SEMA6B, SEMA6C, SEMA6D, SEMA7A, SERPINA1, SERPINA3, SERPINA4, SERPINA5, SERPINA6, SERPINA7, SERPINB1, SERPINC1, SERPIND1, SERPINF1, SERPINF2, SERPING1, SERPINI1, SEZ6, SEZ6L, SEZ6L2, SFRP4, SGCE, SH3BGRL3, SHBG, SHISA5, SIAE, SIL1, SKP1, SLC12A2, SLC38A10, SLC39A10, SLC39A12, SLC3A2, SLC6A1, SLC8A2, SLIT1, SLITRK1, SLITRK4, SLPI, SNCG, SNED1, SOD1, SOD2, SOD3, SORCS1, SORCS3, SORL1, SORT1, SPARC, SPARCL1, SPOCK1, SPOCK2, SPOCK3, SPON1, SPP1, SPRING1, SQSTM1, SRGN, SSC5D, SST, ST6GAL2, STAB1, STK38L, STX12, SULF2, SUSD5, SYNE2, TAC3, TAFA2, TAGLN, TALDO1, TCN2, TF, TFRC, TGFBI, TGFBR3, TGOLN2, THBS2, THBS4, THSD4, THY1, TIMP1, TIMP2, TKT, TMED7, TMEM132A, TMEM132B, TMEM132C, TMEM132D, TMEM132E, TMEM59L, TMSB4X, TNC, TNFRSF21, TNFSF13B, TNR, TNXB, TPD52, TPI1, TPM3, TPP1, TRH, TRIM23, TRIM33, TTR, TWSG1, TXN, TXNDC17, TYRO3, ULBP2, UNC5C, UQCC4, VASN, VCAM1, VCAN, VEGFC, VGF, VIM, VSIG4, VSTM2A, VSTM2B, VTN, VWC2, VWF, WFDC2, WFIKKN2, WLS, XYLT1, YIPF3, YWHAB, YWHAE, YWHAG, YWHAZ, ZP2

Column: 41398_2020_825_MOESM4_ESM.xlsx-identified_proteins_-_Kopie-Gene_names
Caption: deep discovery proteomic analysis of 38 CSF samples identified 1795 protein groups (Supplementary Table **6**)  Supplementary-Table-6
Genes (1630): A1BG, A2M, A4GALT, AARS1, ABCA2, ABHD14A, ABHD14B, ABI3BP, ACAN, ACE, ACHE, ACP6, ACTN1, ACTR2, ACTR3, ACVR1, ACVR1B, ACYP2, ADA2, ADAM10, ADAM11, ADAM15, ADAM22, ADAM23, ADAM28, ADAM9, ADAMDEC1, ADAMTS1, ADAMTS13, ADAMTS16, ADAMTS2, ADAMTS3, ADAMTS4, ADAMTS8, ADAMTSL2, ADAMTSL3, ADAMTSL4, ADAMTSL5, ADCYAP1, ADGRA3, ADGRB1, ADGRB2, ADGRB3, ADGRG1, ADGRG6, ADGRL1, ADGRL2, ADGRL3, ADH5, ADI1, ADIPOQ, ADIRF, ADM, ADPGK, AEBP1, AFDN, AFM, AGA, AGRN, AGT, AHNAK, AHSG, AIF1, AJAP1, AKAP12, AKR1A1, AKR1B1, ALB, ALCAM, ALDH1A1, ALDOA, ALDOB, ALDOC, AMBP, AMPH, ANG, ANGPT2, ANGPTL1, ANGPTL2, ANGPTL4, ANGPTL7, ANPEP, ANTXR1, ANXA1, ANXA5, AP1B1, AP2B1, APCS, APEH, APLP1, APLP2, APMAP, APOA1, APOA2, APOA4, APOA5, APOB, APOC1, APOC2, APOC3, APOD, APOE, APOF, APOH, APOL1, APOM, APP, AQP4, ARHGAP36, ARHGDIA, ARHGDIB, ARMH4, ARSA, ART3, ASAH1, ASPH, ASRGL1, ASTN1, ASTN2, ATF6, ATF6B, ATOX1, ATP1A2, ATP1B1, ATP1B2, ATP2B1, ATP2B2, ATP6AP1, ATP6AP2, ATP8B2, ATRN, ATRNL1, AXL, AZGP1, B2M, B3GALNT1, B3GAT1, B3GAT3, B3GNT2, B4GALNT1, B4GALNT4, B4GALT1, BAMBI, BASP1, BCAM, BCAN, BCAS1, BCAT1, BCHE, BDNF, BEST3, BGN, BIN1, BLMH, BLVRB, BMP1, BMP6, BMPR2, BOC, BPNT2, BSG, BST1, BTD, C16orf89, C1GALT1, C1QA, C1QB, C1QC, C1QL1, C1QL3, C1QTNF1, C1QTNF4, C1QTNF5, C1R, C1RL, C1S, C1orf56, C2, C3, C4A, C4B, C4BPA, C4BPB, C5, C6, C6orf120, C7, C8A, C8B, C8G, C9, CA1, CA10, CA11, CA14, CA2, CA3, CA4, CACHD1, CACNA2D1, CACNA2D2, CACNA2D3, CACNB2, CADM1, CADM2, CADM3, CADM4, CALB1, CALB2, CALCA, CALD1, CALM1, CALR, CALY, CAMK2A, CAMK2B, CAMK2D, CAMK2G, CANT1, CANX, CAP1, CAP2, CAPG, CARTPT, CAST, CAT, CAVIN1, CAVIN2, CBLN1, CBLN3, CBLN4, CBR1, CCER2, CCL14, CCN1, CCN2, CCN5, CD109, CD14, CD163, CD177, CD200, CD248, CD300A, CD320, CD44, CD46, CD47, CD48, CD55, CD58, CD59, CD5L, CD74, CD81, CD84, CD9, CD93, CD99, CD99L2, CDC37, CDC5L, CDH1, CDH10, CDH11, CDH12, CDH13, CDH15, CDH18, CDH19, CDH2, CDH20, CDH22, CDH23, CDH3, CDH4, CDH5, CDH6, CDH7, CDH8, CDH9, CDHR1, CDSN, CDV3, CEL, CELSR2, CELSR3, CEMIP, CEND1, CETP, CFB, CFD, CFH, CFHR1, CFHR2, CFHR4, CFHR5, CFI, CFL1, CFL2, CFP, CGREF1, CHAD, CHGA, CHGB, CHI3L1, CHI3L2, CHID1, CHIT1, CHL1, CHMP2A, CHPF, CHRD, CHRDL1, CHST1, CHST10, CHST12, CHST15, CHST3, CHST7, CHST8, CHSY3, CKB, CKM, CKMT1A, CLEC11A, CLEC3B, CLIC1, CLIC4, CLIC6, CLIP2, CLN5, CLSTN1, CLSTN2, CLSTN3, CLU, CLUL1, CMIP, CNDP1, CNDP2, CNGB3, CNPY2, CNPY3, CNR1, CNTFR, CNTN1, CNTN2, CNTN3, CNTN4, CNTN5, CNTN6, CNTNAP1, CNTNAP2, CNTNAP4, CNTNAP5, COCH, COL11A1, COL12A1, COL14A1, COL15A1, COL16A1, COL18A1, COL1A1, COL1A2, COL21A1, COL28A1, COL3A1, COL4A2, COL5A1, COL5A2, COL6A1, COL6A2, COL6A3, COLEC11, COLEC12, COMP, CORO1A, CORO1B, COTL1, COX16, COX17, CP, CPA4, CPAMD8, CPB1, CPB2, CPD, CPE, CPLX1, CPLX2, CPM, CPN1, CPN2, CPPED1, CPQ, CPVL, CPXM1, CPXM2, CPZ, CRABP1, CRB2, CREB3, CRELD1, CRELD2, CRHBP, CRIM1, CRIP2, CRISPLD1, CRP, CRTAC1, CRYAB, CRYM, CSF1, CSF1R, CSF2RA, CSGALNACT1, CSMD1, CSMD2, CSPG4, CSPG5, CSRP1, CST3, CST6, CSTB, CTBS, CTHRC1, CTSA, CTSB, CTSC, CTSD, CTSF, CTSH, CTSL, CTSO, CTSS, CTSZ, CTTN, CUTA, CXADR, CXCL10, CXCL12, CXCL16, CYCS, CYRIB, CYTL1, DAG1, DBH, DBI, DBN1, DCBLD1, DCC, DCD, DCHS1, DCN, DDAH1, DDAH2, DDB1, DDR1, DDR2, DDRGK1, DEFB1, DGCR2, DIPK1C, DIPK2B, DISP3, DKK2, DKK3, DLD, DLK2, DLST, DNAJA1, DNAJC3, DNASE1L1, DNASE2, DNER, DNM1, DNM1L, DPP3, DPP6, DPP7, DPT, DPYSL2, DPYSL3, DRAXIN, DSC1, DSC2, DSC3, DSG1, DSG2, DTD1, DYNC1I2, DYNC1LI2, DYNLL2, ECM1, ECM2, ECRG4, EDA2R, EDIL3, EDN3, EEF2, EFCAB14, EFEMP1, EFEMP2, EFHD2, EFNA1, EFNA3, EFNB1, EFNB2, EFNB3, EGFLAM, EGFR, EHBP1L1, EIF4G3, EIF6, ELFN1, ELN, EMILIN1, EMILIN2, EMILIN3, ENDOD1, ENG, ENO1, ENO2, ENPP2, ENPP5, ENPP6, ENTPD6, EPB41L2, EPB41L3, EPDR1, EPHA10, EPHA4, EPHA5, EPHA6, EPHA7, EPHB1, EPHB2, EPHB3, EPHB4, EPHB6, ERAP1, ERAP2, ERBB2, ERBB3, ERBB4, ERP44, ESAM, ESD, ESM1, EXT2, EXTL2, F10, F11, F12, F13A1, F13B, F2, F3, F5, F9, FABP3, FABP5, FABP7, FAH, FAIM2, FAM107B, FAM171A1, FAM174A, FAM177A1, FAM20B, FAM20C, FAM234B, FAM241B, FAM3A, FAM3C, FAT1, FAT2, FAT3, FBLN1, FBLN2, FBLN5, FBLN7, FBN1, FBXO2, FCGBP, FCGR2A, FCGR3A, FCN2, FCN3, FDPS, FERMT3, FETUB, FGA, FGB, FGFBP2, FGFR1, FGFR2, FGFR3, FGG, FGL1, FGL2, FHL1, FKBP1A, FKBP2, FKRP, FLNA, FLNC, FLRT1, FLRT3, FMOD, FN1, FOLR1, FOLR2, FRAS1, FREM2, FRRS1L, FRZB, FSCN1, FSTL1, FSTL3, FSTL4, FSTL5, FTH1, FUCA1, FUCA2, FURIN, FUT8, FXYD6, FZD8, FZD9, GAA, GABARAPL2, GAL3ST4, GALC, GALNT1, GALNT10, GALNT13, GALNT15, GALNT16, GALNT18, GALNT2, GALNT5, GALNT6, GALNT7, GANAB, GAP43, GAPDH, GAS1, GAS6, GASK1A, GASK1B, GBA1, GC, GCSH, GDA, GDF10, GDF11, GDF7, GDI1, GDI2, GFAP, GFRA1, GFRA2, GFRA3, GGCT, GGH, GGT5, GINM1, GJA1, GKN1, GLA, GLB1, GLDN, GLG1, GLIPR2, GLOD4, GLRX, GLUL, GM2A, GMFB, GNPTG, GNRH1, GNS, GOLGA3, GOLIM4, GOLM1, GOLM2, GORASP2, GOT1, GOT2, GP1BA, GP5, GPC1, GPC4, GPC5, GPI, GPIHBP1, GPLD1, GPNMB, GPR37, GPR37L1, GPX3, GRB2, GRIA2, GRIA4, GRID2, GRN, GRP, GSS, GSTO1, GSTP1, GUCA2A, H4C1, H6PD, HABP2, HAGH, HAPLN1, HAPLN2, HAPLN4, HAVCR2, HBA1, HBB, HBD, HBEGF, HCN1, HEBP1, HEBP2, HEG1, HEPACAM, HEPH, HERC3, HEXA, HEXB, HGFAC, HK1, HLA-A, HLA-B, HLA-C, HLA-G, HMCN1, HP, HPR, HPRT1, HPX, HRG, HS6ST1, HS6ST3, HSP90AA1, HSP90AB1, HSP90B1, HSPA13, HSPA2, HSPA4, HSPA5, HSPA8, HSPB1, HSPE1, HSPG2, HTRA1, HYAL1, HYOU1, ICAM1, ICAM2, ICAM5, ICOSLG, IDH1, IDS, IDUA, IFNAR1, IFNAR2, IGBP1, IGF2, IGF2R, IGFALS, IGFBP1, IGFBP2, IGFBP3, IGFBP4, IGFBP5, IGFBP6, IGFBP7, IGFBPL1, IGLL1, IGLON5, IGSF1, IGSF11, IGSF21, IGSF8, IL18BP, IL1RAP, IL1RAPL1, IL6R, IL6ST, IMPA1, IMPG2, INHBA, INHBB, INHBC, INSR, ISLR, ISLR2, ITFG1, ITGA1, ITGAM, ITGB1, ITGB4, ITGBL1, ITIH1, ITIH2, ITIH3, ITIH4, ITIH5, ITM2B, ITM2C, JAG1, JAM2, JAM3, JCHAIN, KAZALD1, KCTD12, KDR, KHSRP, KIAA0319, KIAA0319L, KIAA1549L, KIF20B, KIT, KLK10, KLK11, KLK6, KLK7, KLKB1, KNG1, KREMEN1, L1CAM, LAIR1, LAMA2, LAMA4, LAMA5, LAMB1, LAMB2, LAMC1, LAMC3, LAMP1, LAMP2, LAMP5, LAP3, LASP1, LAYN, LBP, LCAT, LCN2, LCP1, LDHA, LDHB, LDLR, LDLRAD3, LEFTY2, LFNG, LGALS1, LGALS3, LGALS3BP, LGALS7, LGI1, LGMN, LHPP, LILRA3, LILRB4, LINGO1, LINGO3, LIPG, LMAN1, LMAN2, LMNA, LOXL1, LOXL3, LPA, LPL, LRFN2, LRG1, LRIG1, LRIG2, LRP1, LRP11, LRP1B, LRP8, LRRC4, LRRC4B, LRRN1, LRTM2, LSAMP, LSR, LTA4H, LTBP1, LTBP2, LTBP3, LTBP4, LUM, LY6H, LYNX1, LYPD1, LYPD6, LYVE1, LYZ, MAG, MAN1A1, MAN1A2, MAN1B1, MAN1C1, MAN2A1, MAN2A2, MAN2B1, MAN2B2, MANBA, MANEAL, MANSC1, MAP1B, MAP4, MAPK1, MAPT, MARCKS, MARCKSL1, MARCO, MASP1, MASP2, MATN2, MATN3, MB, MBL2, MBP, MCAM, MDGA1, MDGA2, MDH1, MDH2, MDK, MEGF10, MEGF6, MEGF8, MEGF9, MELTF, MEPE, MERTK, MESD, MET, METRNL, MFAP2, MFGE8, MFRP, MGAT1, MGAT2, MGAT3, MGAT4B, MGAT5, MGP, MIA, MIA3, MINPP1, MLEC, MME, MMP14, MMP17, MMP19, MMP2, MMP24, MMP28, MMRN1, MMRN2, MOG, MPZ, MRC1, MRC2, MSLN, MSMP, MSN, MSTN, MT3, MTNAP1, MTPN, MXRA7, MXRA8, MYDGF, MYH9, MYOC, MYRF, NAGA, NAGLU, NAGPA, NAXD, NAXE, NBL1, NBR1, NCAM1, NCAM2, NCAN, NCR3LG1, NDNF, NDRG2, NDRG3, NDRG4, NDST1, NECTIN1, NECTIN2, NECTIN3, NEDD8, NEFM, NEGR1, NELL1, NELL2, NENF, NEO1, NETO1, NEU1, NFASC, NGFR, NHERF1, NHLRC3, NICOL1, NID1, NID2, NIF3L1, NLGN1, NLGN2, NLGN3, NME3, NOP56, NOTCH1, NOTCH2, NOTCH3, NPC1, NPC2, NPDC1, NPEPPS, NPPC, NPTN, NPTX1, NPTX2, NPTXR, NPY, NQO2, NRCAM, NRG3, NRN1, NRP1, NRP2, NRSN2, NRXN1, NRXN2, NRXN3, NSD3, NSF, NSFL1C, NSG1, NTM, NTNG1, NTRK2, NTRK3, NUCB1, NUCB2, NUDC, NUDT3, NUDT5, NUP93, NUTF2, NXPH1, OAF, OGN, OLFM1, OLFM2, OLFM3, OLFML1, OLFML2A, OLFML2B, OLFML3, OLR1, OMD, OMG, OPCML, ORM1, ORM2, OSMR, OTUB1, OXR1, P4HB, PACSIN1, PAFAH1B1, PAK2, PALM, PAM, PAMR1, PAPLN, PAPPA2, PARK7, PARVB, PBXIP1, PCDH1, PCDH10, PCDH12, PCDH17, PCDH19, PCDH7, PCDH8, PCDH9, PCDHAC2, PCDHB15, PCDHB16, PCDHGB5, PCDHGC3, PCDHGC4, PCDHGC5, PCLO, PCMT1, PCOLCE, PCP4, PCSK1, PCSK1N, PCSK2, PCSK5, PCSK6, PCSK9, PCYOX1, PDAP1, PDCD1LG2, PDE3A, PDGFA, PDGFD, PDGFRA, PDGFRB, PDIA3, PDIA4, PDIA6, PDLIM1, PDLIM5, PDXP, PDYN, PEA15, PEAR1, PEBP1, PEBP4, PECAM1, PENK, PEPD, PF4, PF4V1, PFN1, PFN2, PGAM1, PGD, PGK1, PGLS, PGLYRP2, PGM1, PGRMC1, PI16, PIGR, PIK3IP1, PILRA, PITHD1, PKM, PLA2G15, PLA2R1, PLAT, PLAUR, PLBD2, PLD3, PLD4, PLEKHB1, PLEKHB2, PLG, PLIN3, PLOD1, PLOD3, PLS3, PLTP, PLXDC1, PLXDC2, PLXNA1, PLXNA4, PLXNB1, PLXNB2, PLXNB3, PLXNC1, PLXND1, PMCH, PMP2, PNOC, PODN, PODXL, PODXL2, POFUT4, POMC, POMGNT1, PON1, PON2, PON3, PPBP, PPIA, PPIB, PPIC, PPM1L, PPP1R1B, PPP3R1, PPP5C, PPT1, PRAP1, PRCP, PRDX1, PRDX2, PRDX3, PRDX5, PRDX6, PRELP, PREP, PRG4, PRKAR1A, PRKAR1B, PRKCSH, PRL, PRNP, PROC, PROCR, PROS1, PROZ, PRRG1, PRRT1, PRRT2, PRRT3, PRSS23, PRSS27, PRSS8, PSAP, PSAT1, PSD, PSMA5, PSMB6, PSMD2, PTGDS, PTK7, PTMS, PTN, PTPRB, PTPRC, PTPRD, PTPRF, PTPRG, PTPRJ, PTPRK, PTPRM, PTPRN, PTPRN2, PTPRR, PTPRS, PTPRT, PTPRU, PTPRZ1, PTTG1IP, PVALB, PVR, PXDN, PZP, QDPR, QPCT, QSOX1, QSOX2, RAB14, RAB2A, RAB4B, RAD23B, RAN, RANBP1, RAP1B, RARRES2, RBP3, RBP4, RCN1, RCN2, RCN3, RDX, RECK, RELN, RETREG2, RFNG, RGMA, RGMB, RGN, RIDA, RMDN3, RNASE1, RNASE2, RNASE4, RNASE6, RNASET2, RNF13, RNH1, ROBO1, ROBO2, ROBO4, ROR1, RPH3A, RPN1, RPS6KA6, RSU1, RTBDN, RTN1, RTN4, RTN4R, RTN4RL1, RTN4RL2, S100A1, S100A13, S100A9, S100B, S1PR1, SAA4, SAG, SARAF, SBSN, SBSPON, SCARF1, SCG2, SCG3, SCG5, SCGB1A1, SCN2B, SCN3B, SCN4B, SCPEP1, SCRG1, SCRN1, SCUBE1, SCUBE2, SDC1, SDC2, SDC3, SDC4, SDCBP, SDF4, SDK2, SEC31A, SEL1L, SELENBP1, SELENOM, SELENOP, SELL, SELP, SELPLG, SEMA3A, SEMA3B, SEMA3C, SEMA3D, SEMA3F, SEMA3G, SEMA4A, SEMA4B, SEMA4C, SEMA4D, SEMA6A, SEMA6B, SEMA6C, SEMA6D, SEMA7A, SERPINA1, SERPINA10, SERPINA3, SERPINA4, SERPINA5, SERPINA6, SERPINA7, SERPINB1, SERPINB6, SERPINC1, SERPIND1, SERPINE2, SERPINF1, SERPINF2, SERPING1, SERPINI1, SEZ6, SEZ6L, SEZ6L2, SF3A1, SFRP2, SFRP4, SFTPD, SGCE, SH3BGRL, SH3BGRL3, SHBG, SHISA5, SHISA7, SIAE, SIL1, SIRPB1, SIRPB2, SKP1, SLC12A2, SLC12A5, SLC1A2, SLC2A13, SLC38A10, SLC39A10, SLC39A12, SLC39A14, SLC3A2, SLC4A10, SLC6A1, SLC8A1, SLC8A2, SLIT1, SLIT2, SLIT3, SLITRK1, SLITRK2, SLITRK3, SLITRK4, SLITRK5, SLITRK6, SLPI, SMOC1, SMPDL3A, SMPDL3B, SNCA, SNCB, SNCG, SNED1, SOD1, SOD2, SOD3, SORCS1, SORCS3, SORL1, SORT1, SPARC, SPARCL1, SPEG, SPINK1, SPINK5, SPINT1, SPINT2, SPOCK1, SPOCK2, SPOCK3, SPON1, SPON2, SPP1, SPP2, SPRING1, SPRN, SQSTM1, SRGN, SRPX, SSC5D, SST, ST3GAL6, ST6GAL2, ST6GALNAC1, ST8SIA3, ST8SIA4, ST8SIA5, STAB1, STC1, STK38L, STMN3, STX12, STX1A, STX1B, STX7, SUCO, SULF2, SUSD2, SUSD5, SV2C, SVEP1, SVIP, SYN1, SYNE2, SYT1, SYT11, TAC3, TAFA1, TAFA2, TAFA4, TAGLN, TAGLN3, TAL1, TALDO1, TBCA, TCN2, TCTN3, TENM1, TF, TFPI2, TFRC, TGFB1, TGFB2, TGFBI, TGFBR2, TGFBR3, TGOLN2, THBS2, THBS4, THOP1, THSD4, THSD7A, THY1, TIE1, TIMP1, TIMP2, TIMP4, TINAGL1, TKT, TLL1, TLN1, TM9SF3, TMED4, TMED7, TMEFF2, TMEM132A, TMEM132B, TMEM132C, TMEM132D, TMEM132E, TMEM165, TMEM25, TMEM59L, TMPRSS5, TMSB4X, TNC, TNFRSF11A, TNFRSF12A, TNFRSF14, TNFRSF19, TNFRSF1A, TNFRSF1B, TNFRSF21, TNFRSF8, TNFSF13, TNFSF13B, TNR, TNXB, TOLLIP, TOM1, TOM1L2, TPBG, TPD52, TPD52L2, TPI1, TPM1, TPM3, TPM4, TPP1, TPPP, TPPP3, TPST1, TPT1, TRH, TRHDE, TRIM23, TRIM33, TTC13, TTR, TUBA4A, TUBB, TUBB1, TWF2, TWSG1, TXN, TXNDC17, TXNDC5, TXNL1, TYRO3, UBA1, UCHL1, UFD1, UGGT1, ULBP2, UNC5B, UNC5C, UNC5D, UQCC4, USP14, UTS2, VAMP2, VAPA, VASN, VAT1, VAT1L, VCAM1, VCAN, VCL, VCP, VEGFC, VGF, VIL1, VIM, VIT, VLDLR, VMO1, VSIG4, VSNL1, VSTM2A, VSTM2B, VTN, VWA1, VWA7, VWC2, VWC2L, VWF, WBP2, WDR1, WFDC1, WFDC2, WFIKKN2, WIF1, WLS, WNT4, WNT6, WSCD1, XXYLT1, XYLT1, XYLT2, YIPF3, YME1L1, YWHAB, YWHAE, YWHAG, YWHAH, YWHAQ, YWHAZ, ZP2
